Paper: PMC9399107 (part 1 of 9)
Source: Rummagene, which extracts columns of genes from supplementary tables. Genes are given as human symbols even where the study used another organism, and not in the table's order.

Column: 41467_2022_32627_MOESM7_ESM.xlsx-common_genes_in_Tc17_and_Th17-common_genes_in_both_Tc17_and_Th17_Related_to_Figure_7f
Caption: p-value < 0.01 in both Th17 and Tc17 cells (Fig. 5f and Supplementary Data **4**)  Supplementary Data 4
Genes (26): ADAM12 CA10 CA2 CEBPD CRACDL CTSH FSD1 GAS2L1 GPR34 GPR82 IL17A IL17F IL22 IL26 KLRB1 LRP12 MACC1 MCAM MSC PPARG PTPN13 RUNX2 TLE1 TMIGD2 TNS3 VIPR2

Column: 41467_2022_32627_MOESM11_ESM.xlsx-signatures_genes-malignant_genes
Caption: genes between paired tumor and normal tissue samples from the TCGA-STAD dataset (Supplementary Data **8**)  Supplementary Data 8
Genes (49): AGR3 ALDOB ANPEP AOC1 APOA1 CCL20 CCT2 CDH17 CDHR5 CES2 CLDN3 CLDN4 CLDN7 CXCL1 DMBT1 FABP1 FABP2 FTL HES1 HLA-A IL32 ISG15 KRT7 LCN2 LEFTY1 LGALS3 LGALS4 MDK MISP NFKBIA OLFM4 PCK1 PHGR1 PI3 PPP1R1B PRAP1 PRSS3 RBP2 REG4 S100A10 SERINC2 SPINK4 TCIM TFF3 TM4SF4 TMC5 TMEM17 TRIM31 TSPAN7

Column: 41467_2022_32627_MOESM11_ESM.xlsx-signatures_genes-non-malignant_genes
Caption: genes between paired tumor and normal tissue samples from the TCGA-STAD dataset (Supplementary Data **8**)  Supplementary Data 8
Genes (50): AGR2 ALDH1A1 ALDH3A1 ANXA10 BRI3 CA2 CA9 CD63 CLDN18 CTSE CXCL17 CYSTM1 EEF1A1 FABP5 FOXQ1 GHRL GKN1 GKN2 GLUL IGFBP2 IL33 KCNE2 KLF2 LIPF MSMB MUC1 MUC5AC MUC6 MUCL3 PAPSS1 PGA3 PGA4 PGC PSCA REP15 RNASE1 RPS4Y1 S100P SLC12A2 SOSTDC1 SPINK1 TAGLN2 TFF1 TFF2 TM9SF3 TMSB4X TMT1B TSPO VSIG1 VSIG2

Column: 41467_2022_32627_MOESM10_ESM.xlsx-Antibody_panels-Supplementary_Data_File_7_Multiplex_fluorescent_immunohistochemistry_antibodies
Caption: deparaffinized, and antigen was retrieved with sodium citrate, then stained with anti-FAP (abcam, Cat: ab20**7**)  Supplementary Data 7
Genes (11): APOE CD4 CD68 CD8A FAP IL17A NECTIN2 PDGFRA PECAM1 THBS1 TIGIT

Column: 41467_2022_32627_MOESM6_ESM.xlsx-12_main_cell-types-gene_name_B_cells
Caption: PCA, UMAP, and Leiden clustering independently for further analysis. For these analyses, the first **3**  Supplementary Data 3
Genes (476): ACP5 ADAM28 ADK AFF3 AFF4 AIM2 ALOX5 ANAPC16 ANKRD13A ANKRD44 ANXA6 AP1B1 ARHGAP15 ARHGAP17 ARHGAP24 ARHGAP25 ARID5B ARPC3 ATF7IP ATP2A3 ATP2B1 BACH2 BANK1 BASP1 BBX BCAS4 BCL11A BCL2A1 BEND5 BLK BLNK BTG1 BTK BTLA CALHM6 CAMK1D CCDC50 CCNI CCR6 CCR7 CD180 CD19 CD1C CD22 CD24 CD37 CD40 CD48 CD52 CD53 CD55 CD69 CD70 CD72 CD74 CD79A CD79B CD82 CD83 CDCA7L CEP170 CEPT1 CERS4 CHCHD10 CHD7 CHI3L2 CHLSN CHPT1 CIAO2A CIITA CIRBP CLEC17A CLMB CMTM6 CNN2 CNPPD1 CNPY3 CNR2 CNTRL COBLL1 COL19A1 CORO1A CPNE5 CR1 CR2 CSK CTSH CTSS CXCR4 CXCR5 CXXC5 CYB561A3 CYBA CYBB CYBC1 CYRIA CYSLTR1 DAPP1 DBNL DCK DENND3 DENND5B DERL3 DMXL1 DNAJC10 DOK3 DRAM2 DUSP1 DUSP22 EAF2 EBF1 EEF1A1 EEF1B2 EEF1G EEF2 EIF1B EIF2S3 EIF3E EIF3F EIF3H EIF3L EIF4A2 EIF4B ELOVL5 ERP29 EVI2B EZR FADS3 FAM177B FAU FCER2 FCGR2B FCHSD2 FCMR FCRL1 FCRL2 FCRL3 FCRLA FGD2 FLI1 FOXP1 FTL GAPT GCA GDI2 GGA2 GM2A GNG7 GPR18 GPR183 GPSM3 GRAMD1C GRB2 GSAP HDAC9 HERPUD1 HHEX HLA-DMA HLA-DMB HLA-DOA HLA-DOB HLA-DPA1 HLA-DPB1 HLA-DQA1 HLA-DQA2 HLA-DQB1 HLA-DRA HLA-DRB1 HLA-DRB5 HLA-E HNRNPDL HSH2D HVCN1 ID3 IFNGR2 IFT57 IL16 INPP5D IRF8 ISG20 ITSN2 JCHAIN JMJD1C KDM4B KHDRBS2 KLF2 KLHL6 KMT2E KYNU LAMTOR5 LAPTM5 LARGE2 LAT2 LDLRAD4 LHPP LIMD2 LMBRD1 LSM7 LTB LY86 LY9 LYL1 LYN MANBA MAP3K1 MAP3K8 MARCKSL1 MBD4 MCM5 MEF2A MEF2C METTL21A MGAT5 MICAL3 MIS18BP1 MOB1A MS4A1 MT-CO3 MT-ND4L MTPN MTSS1 MYCBP2 NACA NCF1 NCF4 NCOA3 NEK6 NFKBID NGLY1 NIBAN3 NOP53 NPM1 NR4A1 NR4A2 NT5C NT5E OAZ1 ODC1 ORAI2 OSBPL10 OSER1 P2RX5 PABPC1 PALM2AKAP2 PARP1 PARP15 PAX5 PDE4B PDE7A PDLIM1 PFDN5 PHACTR1 PHB2 PHF20 PIK3AP1 PIKFYVE PKIG PLAC8 PLCG2 PLD4 PLEKHF2 PLEKHG1 PMAIP1 PNISR PNOC POLD4 POU2AF1 POU2F2 PPM1K PPP3CC PRDM2 PRDM4 PRKCB PTMA PTPN1 PTPN6 PTPRCAP PWP1 PXK QRSL1 RAB30 RAB31 RABEP2 RACK1 RALGPS2 RASGEF1B RASGRP2 RB1 RCSD1 REL RGS19 RGS2 RHBDF2 RHOH RIC3 RILPL2 RIPOR1 RIPOR2 RNASE6 RNASET2 RPL10 RPL10A RPL11 RPL12 RPL13 RPL13A RPL14 RPL15 RPL17 RPL18 RPL18A RPL19 RPL21 RPL22 RPL22L1 RPL23 RPL23A RPL24 RPL26 RPL27 RPL27A RPL28 RPL29 RPL3 RPL30 RPL31 RPL32 RPL34 RPL35 RPL35A RPL36 RPL36A RPL37 RPL37A RPL38 RPL39 RPL4 RPL41 RPL5 RPL6 RPL7 RPL7A RPL8 RPL9 RPLP0 RPLP1 RPLP2 RPS10 RPS11 RPS12 RPS13 RPS14 RPS15 RPS15A RPS16 RPS18 RPS19 RPS2 RPS20 RPS21 RPS23 RPS24 RPS25 RPS27 RPS27A RPS28 RPS29 RPS3 RPS3A RPS4X RPS5 RPS6 RPS7 RPS8 RPS9 RPSA RUBCNL SCIMP SCPEP1 SEL1L3 SELENOH SELL SEPTIN6 SERP1 SERTAD2 SESN3 SF1 SH3BGRL SH3BP5 SHISAL2A SIDT1 SIGLEC10 SINHCAF SKAP2 SKIL SLC25A6 SLC2A3 SLC44A2 SMAP2 SMARCB1 SMC6 SMCHD1 SMDT1 SMIM14 SNN SNX10 SNX2 SNX22 SNX29 SNX3 SP100 SP110 SP140 SPI1 SPIB SSH2 SSPN ST6GAL1 STAG3 STAP1 STK17A STK4 STRBP STX7 SWAP70 SYK SYNGR2 SYPL1 SYVN1 TAF1D TAGAP TAGLN2 TBC1D5 TCEA1 TCF4 TCL1A TFEB THEMIS2 TLR10 TMEM131L TMEM154 TMEM156 TMEM243 TNFAIP8 TNFRSF13B TNFRSF13C TOMM7 TP53INP1 TPD52 TRAF5 TRIM22 TRIM38 TSC22D3 TSPAN13 TSPAN3 TXNIP UBA52 UBE2E2 UBE2N UBXN1 UCP2 USP6NL UVRAG UXT VOPP1 VPREB3 WASHC4 WDFY4 YPEL5 ZBTB20 ZCCHC7 ZFP36L1 ZNF107 ZNF318 ZNF331 ZNF581

Column: 41467_2022_32627_MOESM6_ESM.xlsx-12_main_cell-types-gene_name_B_cells_Plasma_cells
Caption: PCA, UMAP, and Leiden clustering independently for further analysis. For these analyses, the first **3**  Supplementary Data 3
Genes (471): A1BG ACADVL ADA2 ADI1 ADIPOR1 AKR1A1 ALG5 ALKBH7 ANAPC11 ANKRD28 AP3S1 ARF4 ARFGAP3 ARID5B ARL1 ARLN ARMCX3 ARSA ATF4 ATOX1 ATP5F1A ATP5MC1 ATP5MC3 ATP5MG ATP5PF ATP6V0B ATRAID AUP1 AURKAIP1 B4GALT3 B4GALT7 BASP1 BCKDK BCL2L11 BET1L BLNK BSCL2 BST2 BTG2 C11orf24 CALR CALU CANX CCDC69 CCNC CCPG1 CCR10 CD27 CD38 CD59 CD63 CD74 CD79A CD79B CDK14 CDK2AP2 CDKN1A CDV3 CERCAM CFLAR CHCHD10 CHID1 CHPF CHST15 CIAO2A CIMAP1B CIRBP CISD2 CITED2 CKAP4 CLIC4 CLMB COBLL1 COPE COPZ1 COX5A COX7A2 COXFA4 CPEB4 CPNE5 CREB3L2 CRELD2 CTSH CUTA CXXC5 CYBA DAD1 DAP DDIT4 DDOST DERL1 DERL2 DERL3 DIPK1A DNAJB11 DNAJB9 DNAJC1 DNAJC15 DNAJC3 DNAJC4 DPP7 DUSP1 DUSP22 DUSP5 EAF2 EDEM1 EDEM2 EDF1 EEF1B2 EEF1D EEF1G EEF2 EHMT1 EIF1 EIF2A EIF2AK3 EIF2AK4 EIF5 ELL2 EMC4 EMP3 ERGIC1 ERGIC2 ERGIC3 ERLEC1 ERN1 ERP29 EVI2B FAM174A FAM3C FBXW7 FCGR2B FCRL5 FIS1 FKBP11 FKBP2 FNDC3A FNDC3B FOS FOSB FTL FUCA2 GAB1 GABARAP GADD45A GALNT2 GAS6 GLCCI1 GLRX GMPPB GNG5 GNG7 GNL3 GNPTG GORASP2 GRB2 GSTP1 GTF3A GUK1 GYPC H1-10 H1-2 H2AC6 H2BC12 HAX1 HDLBP HERPUD1 HM13 HMCES HMGN3 HSD17B8 HSH2D HSP90B1 HSPA13 HSPA5 HYI HYOU1 ICAM2 ICAM3 IER2 IER3IP1 IFI27L2 IFNAR1 IFNAR2 IFNGR2 IGF1 IGFLR1 IGLL5 IKBIP IRF4 ISCU ISG20 ITM2C JCHAIN JSRP1 JTB JUN KDELR1 KDELR2 KLF13 KLF2 KLHL6 KRT10 KRTCAP2 LGALS1 LIME1 LMAN1 LMAN2 LMO4 LRPAP1 LRRC59 LSM10 LY96 MAN1A2 MAN2B1 MANEA MANF MBNL2 MCL1 MEF2B MEF2C MEI1 MGAT1 MIF MLEC MPC1 MPG MPST MRPL40 MRPL51 MRPL52 MRPS24 MT-ND4L MT-ND5 MT-ND6 MTDH MTHFD2 MYDGF MZB1 NANS NAXE NBPF14 NCF1 NCF4 NDUFA1 NDUFA3 NDUFAB1 NDUFB11 NDUFB4 NDUFB7 NENF NEU1 NFKBIA NME2 NME4 NOPCHAP1 NPC2 NUCB2 NUDT22 OAZ1 ODC1 OGFOD3 OGT ORAI2 OS9 OSBPL3 OST4 OSTC P4HB PABPC4 PAIP2B PALM2AKAP2 PARM1 PCMTD1 PDE4B PDIA4 PDIA6 PDK1 PDXK PECAM1 PELI1 PHPT1 PIM2 PKHD1L1 PLCG2 PLD3 PLP2 PLPP5 PNOC POLR2L POU2AF1 POU2F2 PPIB PPP1CC PPP1R15A PQBP1 PRDM1 PRDX1 PRDX4 PRDX5 PREB PRELID1 PSAP PSENEN PSMB5 PSMB6 PTCH2 PTPN1 PYCR1 RAB30 RABAC1 RALGPS2 RASGRP3 RBIS REEP5 RER1 RGS1 RHEB RNASET2 RPL10 RPL18 RPL22L1 RPL3 RPL36AL RPL7A RPL8 RPLP0 RPLP1 RPN1 RPN2 RPS19BP1 RPS27L RPS5 RPS6KB2 RRBP1 SAR1B SAT2 SCARB2 SCNN1B SDC1 SDF2L1 SDF4 SEC11C SEC13 SEC14L1 SEC24A SEC24D SEC61A1 SEC61B SEC61G SEC62 SEC63 SEL1L SEL1L3 SELENOK SELENOM SELENOS SELENOT SERF2 SERP1 SH3GLB1 SHMT2 SIL1 SLAMF7 SLC17A9 SLC1A4 SLC1A5 SLC25A6 SLC35B1 SLC38A10 SLC39A7 SLC44A1 SMARCB1 SMDT1 SND1 SPAG4 SPATS2 SPCS1 SPCS2 SPCS3 SPINK2 SRM SRP54 SRP72 SRPRA SRPRB SRSF9 SSR1 SSR2 SSR3 SSR4 ST6GAL1 ST6GALNAC4 SUB1 SURF1 SYNGR2 SYVN1 TAPBPL TARS3 TASL TCEA1 TCF4 TECR TENT5C THEMIS2 TIFA TIMP1 TM9SF1 TMBIM6 TMED10 TMED2 TMED4 TMED5 TMED9 TMEM107 TMEM134 TMEM147 TMEM167A TMEM179B TMEM205 TMEM208 TMEM243 TMEM256 TMEM258 TMEM59 TMT1A TNFRSF17 TOR3A TP53INP1 TPD52 TPM4 TPST2 TRAM1 TRAM2 TRIB1 TRMT112 TSC22D3 TSPAN3 TXNDC11 TXNDC15 TXNDC5 TXNL4A TYMP UAP1 UBC UBE2J1 UBXN4 UFC1 UFM1 UQCRH UQCRQ USO1 USP48 VIM VOPP1 WBP1 WDR45 WIPI1 WNT10A XBP1 YIF1A YIPF2 YIPF3 YPEL5 YWHAE ZBP1 ZBTB38 ZFP36 ZFP36L2 ZNF593 ZNF706

Column: 41467_2022_32627_MOESM6_ESM.xlsx-12_main_cell-types-gene_name_Endocrine_cells
Caption: PCA, UMAP, and Leiden clustering independently for further analysis. For these analyses, the first **3**  Supplementary Data 3
Genes (498): ABCA5 ABCC8 ABHD2 ACSL1 ACTG1 ACTN1 AHI1 AIG1 AK1 AKAP9 AKR7A2 ALDH1A1 ALDH2 ALKBH7 ANG ANXA7 AP1M2 AP1S1 APLP1 APP ARF5 ARFGEF3 ARL3 ARX ASAH1 ASPH ASPHD1 ASS1 ATF3 ATOX1 ATP1B1 ATP5F1B ATP5MC2 ATP6AP1 ATP6V0B ATP6V1G1 ATP9A AZGP1 BACE2 BAD BAG1 BAIAP2 BAIAP3 BAZ2B BCAM BEX1 BEX2 BEX3 BEX4 BNIP3 BNIP3L BSG BTG2 C12orf75 C2CD4B CACNA1A CACNA2D1 CADPS CALM2 CAMK2B CAMK2N1 CAMTA1 CAVIN3 CCKBR CD151 CD24 CD46 CD63 CDC42BPA CDCP1 CDH1 CDHR3 CDHR5 CEP126 CEP15 CERS4 CHGA CHGB CHID1 CHMP3 CHPF CIRBP CKB CLDN18 CLDN3 CLDN4 CLDN7 CLTA CLU CMIP CMTM8 CNKSR3 CNN3 COX5A COX5B COX6A1 COX8A COXFA4L3 CPD CPE CPLX2 CRIP2 CRY2 CRYBA2 CSRP1 CST3 CTNND1 CTSF CUTA CXADR CYB5A CYB5R3 CYSTM1 DBNDD2 DDX17 DEPP1 DEPTOR DIRAS3 DMKN DNAJC12 DNASE1 DSP DST DSTN DUSP26 DYNC1LI2 DYNLRB1 ECE1 ECHDC2 ECHS1 EGR1 EGR3 EID1 EIF4A2 ELAPOR1 ELF3 ELL2 EMC10 EMP2 EPCAM EPHX1 EPHX2 ERBB3 ERI3 ERLN ERO1B ERRFI1 ETFB ETS2 F10 F11R FAM174B FAM3B FCGRT FEV FGF14 FIS1 FKBP1B FKBP2 FLNB FMC1 FN3K FNBP1L FNDC3A FOS FOSB FOXA2 FOXA3 FOXP1 FOXP4 FTH1 FXYD3 GABARAP GABARAPL2 GC GDI1 GFRA3 GK5 GLUL GNAI1 GNAO1 GNAQ GNAS GNB2 GNG12 GNG4 GOLM1 GPR160 GPRC5C GPX3 GPX4 GRN GSTM3 GTF2I H1-0 H2AJ H3-3A H3-3B HACD3 HDAC2 HEPACAM2 HIGD1A HIPK2 HMGN2 HMGN3 HOOK2 HPN HSBP1 HSP90AA1 HSP90AB1 HSPB1 HYI ICA1 IER2 IFI27 IFI6 IGFBP2 IL20RA INSM1 IP6K2 IRF2BP2 IRF6 IRS2 ITGB1 ITGB8 ITPRID2 JUN JUP KCTD12 KDELR1 KIF1A KIF3B KIF5C KLF10 KLF5 KLHDC2 KLK11 KRT18 KRT19 KRT8 KRTCAP3 LGALS3BP LGALS4 LIMCH1 LLGL2 LRRC42 LRRFIP1 LTBR LY6H MACROH2A1 MAFF MAGED2 MAGEF1 MAOA MAOB MAP1B MAP1LC3A MAP7 MAP9 MAPRE3 MARCKS MARCKSL1 MAST4 MBOAT4 MDK MGST2 MIEN1 MIF MIMS2 MORF4L2 MPC2 MRFAP1 MS4A8 MT-ATP6 MT-CO1 MT-CO2 MT-CO3 MT-ND1 MT-ND2 MT-ND3 MT-ND4 MT1E MT1F MT1G MT1X MTCH1 MYL6B MYO1B MYO6 MYRF NAPA NAV1 NAXE NDUFB11 NDUFB4 NDUFS5 NECTIN2 NEDD4L NEDD9 NENF NEURL1 NEUROD1 NFIC NFIX NGRN NICOL1 NME3 NONO NPDC1 NR4A1 NUDC P4HTM PABPN1 PALLD PAM PAPSS1 PBX1 PCBD1 PCLO PCSK1 PCSK1N PDLIM4 PDXDC1 PEBP1 PERP PFN2 PHGR1 PHPT1 PIGT PKIB PKM PLD3 PLEKHB1 PLPP5 PLS1 PMM1 PNKD PODXL2 PPDPF PPL PPP3CA PRDX2 PRDX5 PROX1 PRXL2A PSAP PSMB5 PTGES2 PTMS PTOV1 PTPRF PTPRK PTPRN PTPRN2 PTTG1IP QDPR RAB11A RAB11B RAB11FIP1 RAB13 RAB17 RAB25 RAB26 RAB2A RAB3C RAC1 RAP1GAP2 RASD1 RBP1 REV3L RFX3 RFX6 RGS17 RGS7 RHBDD2 RHOB RHOBTB3 RIMBP2 RNASE4 ROGDI RPAIN RPH3AL RTL8A RTN3 RTN4 S100A13 S100A6 SCAMP5 SCAND1 SCARB2 SCCPDH SCG2 SCG3 SCG5 SCGN SCOC SDCCAG8 SEC11C SEC61A1 SEC62 SELENOP SELENOW SERPINA1 SERPINB6 SEZ6L2 SHTN1 SLC12A5 SLC18A2 SLC22A17 SLC25A4 SLC29A4 SLC38A11 SMARCA1 SMDT1 SMIM22 SMIM24 SMOC1 SNAP25 SORBS2 SORD SOX4 SPATS2L SPINT1 SPINT2 SQSTM1 SRP9 SSR4 SSTR2 ST13 ST18 STARD10 STMN1 STMN2 STXBP1 SYP SYT4 SYT5 TCEAL2 TCEAL3 TCEAL4 TCEAL9 TEAD1 TENT5A TM4SF4 TM4SF5 TM7SF2 TM9SF3 TMEM141 TMEM14A TMEM176A TMEM176B TMEM205 TMEM51 TMEM59 TMEM9 TMOD1 TOLLIP TP53I3 TPD52 TPH1 TPM1 TRAPPC5 TSC22D1 TSEN34 TSPAN3 TSTD1 TTC3 TTR TUBA1A TUBB2B TUBB3 TUBB4B TUSC3 TXN UBB UPF3A UQCRQ USH1C USP22 VAT1 VMP1 VPS13A VSIG2 VSTM2L VWA5B2 WASL WDR6 WFDC2 XBP1 YIF1A YIPF3 YWHAE ZBTB20 ZKSCAN1 ZNF428 ZNF580 ZNF664 ZNHIT1

Column: 41467_2022_32627_MOESM6_ESM.xlsx-12_main_cell-types-gene_name_Endothelial_cells
Caption: PCA, UMAP, and Leiden clustering independently for further analysis. For these analyses, the first **3**  Supplementary Data 3
Genes (497): A2M A4GALT ABL2 ACKR1 ACTN1 ACTN4 ACVRL1 ADAM15 ADAMTS1 ADAMTS9 ADCY4 ADGRF5 ADGRL4 ADIRF AFAP1L1 AGRN ANXA2 ANXA5 AOPEP APBB2 APLNR APLP2 APOLD1 APP AQP1 ARAP3 ARHGAP29 ARHGAP31 ARHGEF12 ARHGEF15 ARL2 ASAP1 ASPH ASS1 ATOX1 BACE2 BAG3 BCAM BCAP29 BCL6B BEX3 BHLHE40 BMPR2 BST2 C1orf54 CALCRL CALD1 CAPNS1 CAPZA2 CARHSP1 CAV1 CAV2 CAVIN1 CAVIN2 CAVIN3 CCDC50 CCDC85B CCL14 CCN1 CCN2 CD151 CD200 CD320 CD34 CD40 CD59 CD63 CD74 CD81 CD9 CD93 CDC37 CDC42EP1 CDC42EP3 CDH5 CDKN1A CEBPD CFH CFI CLDN5 CLEC14A CLEC3B CLIC2 CLIC4 CLTA CMIP CNN3 CNRIP1 COL15A1 COL18A1 COL4A1 COL4A2 COL6A2 COX7A1 CPNE8 CRIM1 CRIP2 CRK CRYBG3 CSRP2 CST3 CTNNA1 CTNNAL1 CTNNB1 CTNND1 CTSL CTTN CTTNBP2NL CX3CL1 CXCL12 CYB5A CYB5R3 CYYR1 DAB2 DIPK2B DLC1 DLL4 DOCK4 DOCK6 DOCK9 DPYSL2 DPYSL3 DSTN DUSP23 DUSP6 DYNC1LI2 DYNLL1 DYSF ECE1 ECSCR EFNA1 EFNB2 EGFL7 EGR1 EHD2 EHD4 EID1 ELK3 EMCN EMP1 EMP2 ENG ENTPD1 ENY2 EPAS1 EPHB4 EPHX1 ERG ESAM ETS2 EVA1C F2RL3 FABP5 FAM107A FAM167B FAM241A FCGRT FERMT2 FEZ2 FGD5 FKBP1A FKBP9 FLNB FLOT1 FLT1 FOS FOSB FSCN1 FSTL1 FZD4 GABARAPL2 GADD45B GALNT18 GARRE1 GAS6 GASK1B GBP4 GIMAP4 GIMAP8 GJA1 GNAI2 GNAS GNG11 GNG5 GRB10 GRN GSN GUK1 HDAC7 HDGFL3 HECW2 HEG1 HES1 HIP1 HLA-DRB1 HLA-E HSPA12B HSPB1 HSPG2 HTRA1 HYAL2 ICAM1 ICAM2 ID1 ID3 IER2 IER3 IFI16 IFI27 IFI6 IFITM1 IFITM2 IFITM3 IGFBP4 IGFBP7 IL3RA IL6ST INPP1 INSR IPO11 ITGA5 ITGA6 ITGB1 ITGB4 ITM2B ITPRID2 JAG1 JAM2 JCAD JUNB JUND JUP KANK3 KBTBD2 KCTD12 KDR KLF10 KLF2 KLF4 KLF7 KLF9 KTN1 LAMA4 LAMA5 LAMB1 LAMB2 LAMC1 LAP3 LAPTM4A LDB2 LEPROT LHFPL6 LIFR LIMA1 LIMCH1 LIMS2 LMCD1 LMNA LMO2 LPAR6 LRRC32 LRRC8A LUZP1 MACF1 MAFF MAGI1 MALL MAP1LC3A MAP3K11 MARCKSL1 MAST4 MCAM MCF2L MCTP1 MEF2A MEF2C MGLL MGP MGST2 MGST3 MIDN MMRN2 MPZL2 MRTFB MT2A MTUS1 MYCT1 MYL12B MYL6 MYO1B MYO1C NCKAP1 NCOA7 NDRG1 NECTIN2 NEDD9 NES NFIA NFIB NFIC NFKBIA NHERF2 NNMT NOS3 NOSTRIN NOTCH4 NPC2 NPDC1 NQO1 NRN1 NRP1 NRP2 NUAK1 NUCB1 PALMD PARVB PCDH17 PCGF2 PDK4 PDLIM1 PDLIM5 PEA15 PECAM1 PHACTR2 PIK3C2A PIK3R3 PKIG PKP4 PLCB1 PLEC PLEKHG1 PLK2 PLPP1 PLPP3 PLS3 PLSCR1 PLVAP PLXNA2 PLXND1 PML PMP22 PNP PODXL PPA1 PPFIBP1 PPIC PRCP PRDX1 PREX2 PROS1 PRSS23 PSMB5 PTK2 PTMA PTMS PTPRB PTPRG PTPRM PTTG1IP PXDN PXN RAB11A RAB13 RAC1 RAI14 RAMP2 RAMP3 RAPGEF3 RAPGEF5 RASA4 RASAL2 RASIP1 RBMS2 RBP5 RBP7 RBPMS RCAN1 RCN1 RDX RGL2 RGS3 RHOB RHOC RHOJ RIPOR1 RNASE1 RND1 ROBO4 RPS6KA2 RRBP1 S100A10 S100A11 S100A13 S100A16 S1PR1 SASH1 SCARF1 SEC14L1 SELENON SELENOP SELENOW SEMA6A SEPTIN10 SERPINB6 SERPINE1 SERPING1 SERPINH1 SERTAD1 SGK1 SH2D3C SH3BP5 SHANK3 SHC1 SHE SHROOM4 SLC29A1 SLCO2A1 SMAD1 SNCG SNTB2 SNX3 SOCS2 SOCS3 SORBS3 SOX17 SOX18 SOX4 SOX7 SPAG9 SPARC SPARCL1 SPRY1 SPTBN1 SRP14 STAB1 STOM SULF2 SWAP70 SYNPO TACC1 TAGLN2 TCEAL4 TCEAL9 TCF4 TCIM TCN2 TEK TFPI TGFBR2 TGM2 THBD TIE1 TIMP1 TIMP2 TIMP3 TINAGL1 TJP1 TM4SF1 TM4SF18 TMEM204 TMEM255B TMEM88 TMSB10 TNFAIP1 TNFAIP2 TNFRSF10D TNFRSF1A TNFSF10 TNS2 TPM4 TRIB1 TRIOBP TSC22D1 TSPAN4 TSPAN7 TUBA1B TUBB6 UACA UPP1 VAMP3 VAMP5 VAT1 VGLL4 VIM VWA1 VWF WARS1 WASF2 WWTR1 YBX3 YES1 YWHAE YWHAH ZBTB20 ZEB1 ZFP36 ZNF385D

Column: 41467_2022_32627_MOESM6_ESM.xlsx-12_main_cell-types-gene_name_Epithelial_cells
Caption: PCA, UMAP, and Leiden clustering independently for further analysis. For these analyses, the first **3**  Supplementary Data 3
Genes (496): ABCC3 ABHD11 ABHD2 ACADVL ACOX1 ACTN4 ADAM15 ADAM28 ADAM9 ADH1C ADIRF AGPAT2 AGR2 AGR3 AHCY AKAP1 AKAP9 AKR1A1 AKR1B10 AKR1C3 AKR7A3 ALDH1A1 ALDH2 ALDH3A1 AMN ANG ANXA10 ANXA2 ANXA3 ANXA4 AP1M2 APP AQP5 ARFGEF3 ARFIP2 ARHGEF5 ARL14 ASL ASPH ASS1 ATF3 ATF4 ATP1B1 ATP5IF1 ATP8B1 AURKAIP1 AZGP1 BACE2 BAG1 BAIAP2 BAIAP2L1 BCAS1 BICDL2 BLVRB BRI3 C19orf33 C6orf132 CA2 CA9 CAPN8 CBLC CBR1 CCND1 CD151 CD24 CD2AP CD59 CD63 CD9 CDC42BPA CDC42EP1 CDC42EP5 CDH1 CDK5RAP3 CEBPD CENPX CFB CGN CHMP4B CHP1 CISD3 CKB CLDN18 CLDN3 CLDN4 CLDN7 CLU COA3 COMTD1 COX5B COXFA4L3 CRACR2B CRB3 CREB3L1 CST3 CTBP2 CTNNA1 CTNND1 CTSD CTSE CTSH CTTN CXADR CXCL16 CXCL17 CXCL2 CXCL3 CYB5A CYC1 CYP3A5 CYSTM1 DDR1 DEGS2 DSG2 DSP DSTN ECHDC2 EDF1 EFNA1 EGR1 EHF ELAPOR1 ELF3 ELOB EMP2 ENAH EPCAM EPHA2 EPN1 EPS8 EPS8L1 EPS8L2 EPS8L3 ERBB2 ERBB3 ERGIC1 ERN2 ESRP1 ETFB ETS2 F11R FAM3B FAM3D FARP1 FBLIM1 FBP1 FCGRT FERMT1 FGD4 FHL2 FKBP2 FLNB FN3K FNBP1L FOS FOSB FOXA3 FOXQ1 FUT2 FXYD3 GALE GALNT3 GALNT6 GALNT7 GATA6 GATM GCNT1 GDF15 GFPT1 GFUS GLUL GMDS GOLGA4 GOLGB1 GOLM1 GPR160 GPRC5A GPRC5C GPX2 GSN GSTA1 GSTM3 GSTP1 GTF2I H1-0 H2AJ HBEGF HDHD3 HDLBP HEBP2 HES1 HID1 HIP1R HMGCS2 HOOK2 HSBP1L1 HSPA1B ICA1 ID1 ID3 IDH1 IER2 IER3 IFI27 IFITM3 IGFBP2 IMPA2 INAVA INF2 IRF6 ISOC2 ITGA6 ITGB4 ITPR3 ITPRID2 JUN JUND JUP KCNE2 KCNK1 KDELR2 KIAA1217 KLF4 KLF5 KLK11 KRT18 KRT19 KRT8 KRTCAP3 LAD1 LAMA3 LAMB3 LCN2 LDLR LGALS3 LGALS3BP LGALS4 LGALS9 LIMA1 LIPF LIPH LLGL2 LMNA LMO7 LRRC59 LSR LTBR LYZ MAFF MAGI1 MAL2 MAOA MAP3K13 MAP7 MARCKS MARCKSL1 MCRIP2 MDK MECOM MGAT4B MGST1 MGST2 MICALL2 MISP MLPH MPST MRPL27 MRPL52 MSMB MT-ATP6 MT-ATP8 MT-CO1 MT-CO2 MT-CO3 MT-CYB MT-ND1 MT-ND2 MT-ND3 MT-ND4 MT-ND4L MT-ND5 MT1E MT1F MT1G MT1H MT1M MT1X MT2A MTUS1 MUC1 MUC3A MUC4 MUC5AC MUC6 MUCL3 MYH14 MYO10 MYO1C MYO1E MYO6 MYRF NANS NAPRT NBEAL1 NCOA7 NDRG1 NDUFB7 NECTIN2 NEDD4L NET1 NFIB NFIC NHSL3 NME2 NPDC1 NQO1 NR2F2 NR4A1 P4HB PCBD1 PDGFA PDIA2 PDK4 PDLIM1 PDXDC1 PDZK1IP1 PERP PFKL PGA3 PGC PGRMC1 PHGR1 PHLDA2 PIGR PIK3C2G PKP2 PKP3 PLA2G10 PLEC PLEKHA5 PLLP PLPP2 PLS1 PLXNB2 PNKD POF1B PPDPF PPIC PPP1R16A PPP1R1B PRDX1 PRDX5 PRKCI PRR15L PRSS22 PRSS8 PSCA PTGR1 PTK6 PTPRF PTPRK PTTG1IP PYCR1 QSOX1 RAB11FIP1 RAB13 RAB25 RAB40B RAC1 RALGAPA2 RAMP1 RASEF RASSF6 RASSF7 RBM47 REG1A RHOB RHPN2 RNASE1 ROMO1 RRBP1 S100A11 S100A13 S100A14 S100A16 S100A6 S100P SAT1 SCNN1A SDC4 SDCBP2 SELENBP1 SELENOP SEMA3B SERF2 SERINC2 SERPINB1 SERPINB6 SEZ6L2 SFN SH2D4A SH3BGRL2 SH3RF1 SH3YL1 SHROOM3 SLC12A2 SLC25A37 SLC39A14 SLC40A1 SLC44A4 SLC4A4 SLIRP SLPI SMAGP SMIM22 SMIM24 SOX4 SOX9 SPATS2L SPDEF SPINK1 SPINT1 SPINT2 SPR SPTBN1 SQSTM1 SRRM2 ST14 ST6GALNAC1 STARD10 SULT1C2 TACC2 TACSTD2 TCEA3 TCEAL9 TCF7L2 TCIM TENT5A TESC TFF1 TFF2 TIMM13 TINAGL1 TJP1 TJP3 TM4SF1 TM4SF5 TM9SF3 TMC4 TMC5 TMED3 TMEM141 TMEM238L TMEM54 TMEM63A TMEM97 TMEM98 TMPRSS2 TMPRSS4 TOB1 TOM1L1 TPM1 TPM2 TRAF4 TRAK1 TRIB1 TRIM2 TRIM28 TRIM31 TRPM4 TSC22D1 TSPAN1 TSPAN13 TSPAN15 TSPAN3 TSPAN8 TSPO TST TUBA1C TUBB4B TXN TXNDC17 UGDH UQCRC1 UQCRQ USH1C VEGFA VMP1 VSIG1 VSIG2 WASL WFDC2 YBX3 ZG16B ZKSCAN1 ZNF593

Column: 41467_2022_32627_MOESM6_ESM.xlsx-12_main_cell-types-gene_name_Erythrocytes
Caption: PCA, UMAP, and Leiden clustering independently for further analysis. For these analyses, the first **3**  Supplementary Data 3
Genes (479): ABCG2 ABTB1 ACHE ACKR1 ACO2 ACP1 ACSL6 ADIPOR1 AGTPBP1 AHSP AIDA AK1 AKAP19 AKT1S1 ALAS2 ALDH5A1 AMFR ANK1 ANKH ANKRD9 ANP32B ANXA7 AP2A1 AP2B1 AP2M1 AP2S1 ARF1 ARG1 ARG2 ARL4A ARL6IP1 ARRB2 ASCC2 ATG13 ATG3 ATG9A ATOSB ATP1B2 ATP5F1B ATP5F1E ATP5MG ATP6V0C ATP6V1D B4GALT3 BABAM1 BAG1 BAG6 BBOF1 BCAM BCL2L1 BCL2L13 BIRC2 BLVRB BNIP3L BPGM BSG BTF3 C9orf78 CA1 CA2 CALCOCO2 CARHSP1 CAT CCNDBP1 CCNI CCS CDC27 CDC34 CDIPT CDKN2C CDKN2D CHID1 CHP1 CHPT1 CHST2 CISD2 CLIC2 CLK3 CMAS CMBL CMPK2 CNPPD1 COPS3 CR1L CRAT CREG1 CSDE1 CTNNAL1 CTSB CUL4A CYB5R3 CYBRD1 DAP DCAF10 DCAF11 DCAF12 DCAF6 DCK DCUN1D1 DDB1 DHX29 DMTN DNAJA1 DNAJA2 DNAJA4 DNAJB2 DNAJC6 DPCD DPM2 DYNLL1 DYRK3 E2F2 ECSIT EIF1 EIF1AY EIF1B EIF2AK1 EIF5A ELOB ELOF1 EMC3 ENDOD1 ENTPD5 EPB41 EPB42 EPN1 EPOR ERFE FAM117A FAXDC2 FBXL4 FBXO7 FBXO9 FDFT1 FECH FEM1A FGFR1OP2 FIS1 FKBP8 FOXO3 FTH1 FTL FUNDC2 FURIN FZR1 GABARAP GABARAPL2 GATA1 GCLC GDE1 GFOD2 GFUS GHITM GID4 GID8 GLRX5 GLUL GMPR GNAS GNB2 GPR146 GRINA GSPT1 GUCD1 GUK1 GYPA GYPB GYPC H1-0 H1-2 H2AJ HAGH HBA1 HBA2 HBB HBD HBM HBQ1 HDGF HECTD3 HEMGN HEPACAM2 HES6 HK1 HMBS HPS1 IFI27 IFIT1B IFRD2 IFT52 IGF2BP2 INPP5K ISCA1 ISCU ITLN1 ITSN1 JAZF1 KANK2 KDM7A KEL KIAA1586 KLC3 KLF1 KLF3 KLHDC2 KPNA1 KRT1 LAMTOR5 LGALS3 LRP10 LYL1 MAF1 MAP1LC3B MAP2K3 MAP2K7 MAP3K20 MAP4K5 MARF1 MARK3 MAT2B MBNL3 MBOAT2 MCOLN1 MED16 MED25 METTL22 METTL9 MFN2 MFSD2B MICAL2 MIIP MIMS2 MKRN1 MOB1B MORF4L1 MOSPD1 MPC2 MPP1 MXI1 MYG1 MYL4 MYL6 NAPA NARF NATD1 NCOA4 NDUFV3 NEIL2 NFE2 NFIX NINJ2 NME4 NPL NPRL3 NSUN3 NUCB1 NUDT4 OAZ1 OAZ2 ODAD4 ODC1 OPTN OSBP2 OST4 PA2G4 PABIR1 PAGE2B PAIP2 PBX1 PCBP1 PCBP2 PCGF5 PCMTD1 PCMTD2 PCSK1N PCTP PDCD10 PDZK1IP1 PFDN5 PHOSPHO1 PIGC PIM1 PINK1 PIP4K2A PIP5K1B PITHD1 PLEK2 PLVAP PNP PNPLA2 POC1B POLL POLR1D POP7 PPM1A PPP1CB PPP2R5B PPP3R1 PRDX2 PRDX5 PRDX6 PRR5 PSMD2 PSMD4 PSMF1 PTGES3 R3HDM4 RAB11B RAB2B RAB3IL1 RAD23A RAD23B RALBP1 RANBP10 RAP1GAP RBM38 RBX1 RCOR3 RETREG2 REXO2 RGS10 RHCE RHD RILP RIOK3 RIPOR3 RMC1 RMND5A RNF10 RNF11 RNF123 RNF14 RNF187 RNF40 ROGDI RPA1 RPIA RPL21 RPS12 RSAD2 RSU1 RUNDC3A SACK1A SEC14L1 SEC62 SELENBP1 SELENOK SERF2 SESN3 SH3BGRL SH3BGRL3 SH3GL1 SHARPIN SIAH2 SKP1 SLC14A1 SLC18B1 SLC1A5 SLC22A4 SLC25A37 SLC25A39 SLC2A1 SLC38A5 SLC40A1 SLC48A1 SLC4A1 SLC6A8 SLC6A9 SLC7A5 SLFN14 SMIM1 SMIM5 SMOX SNCA SNX3 SOD1 SOD2 SPECC1 SPSB3 SPTB SQSTM1 SRRD SRSF8 ST13 ST6GALNAC4 STAU1 STMP1 STOM STRADB STXBP1 STXBP2 SUDS3 TAL1 TALDO1 TANGO2 TARS1 TAX1BP1 TBC1D22B TBCEL TBPL1 TCEA1 TCP11L2 TENT5C TERF2IP TESC TFDP1 TGM2 THEM5 TIMM23 TLCD4 TM7SF2 TMBIM1 TMCC2 TMEM183A TMEM59 TMEM63B TMEM86B TMOD1 TMPRSS9 TNIP1 TNS1 TNXB TOLLIP TOP1 TPGS2 TPM1 TPT1 TRAK2 TRAPPC5 TRIM10 TRIM58 TSG101 TSPAN5 TSPO2 TTC1 TUBB2A TXN UBA52 UBAC1 UBALD1 UBAP1 UBB UBE2B UBE2D3 UBE2F UBE2H UBE2O UBE2V1 UBL7 UBQLN1 UBR2 UBXN6 UCP2 UQCR11 UROD USP12 USP15 VCF1 VCF2 VPS28 VTI1B WASF2 WASHC2C WBP2 WDR45 WIPI2 WNK1 XK YBX1 YBX3 YIPF3 YIPF6 YOD1 YPEL3 YPEL4 YY1AP1 ZER1 ZFAND5 ZMAT2

Column: 41467_2022_32627_MOESM6_ESM.xlsx-12_main_cell-types-gene_name_Fibroblasts
Caption: PCA, UMAP, and Leiden clustering independently for further analysis. For these analyses, the first **3**  Supplementary Data 3
Genes (495): A2M A4GALT ABCA1 ABCA6 ABCA8 ABI3BP ACTA2 ACTN1 ADAMTS1 ADAMTSL1 ADH1B ADH5 ADIRF ADM AEBP1 AGT AKAP12 AKR1B1 ALDH1A3 ALDH2 ANGPTL2 ANTXR1 ANXA2 ANXA5 AOPEP APLP2 APOD APOE APP ARF4 ASPH ATF3 ATRAID BDH2 BEX3 BGN BMP4 BSG C11orf96 C1R C1RL C1S C1orf21 C3 CALD1 CALU CAV1 CAVIN1 CAVIN3 CCDC80 CCL11 CCL2 CCN1 CCN2 CD151 CD248 CD302 CD59 CD63 CD81 CD9 CDC42EP1 CDH11 CDKN1A CEBPB CEBPD CERCAM CFD CFH CIBAR1 CLEC11A CLIC4 CLIP3 CLMP CNN3 CNRIP1 COL12A1 COL14A1 COL15A1 COL18A1 COL1A1 COL1A2 COL3A1 COL4A1 COL4A2 COL4A5 COL5A1 COL5A2 COL6A1 COL6A2 COL6A3 COMT COX7A1 COXFA4 CPED1 CPQ CREG1 CRIP2 CRISPLD2 CRTAP CRYAB CRYBG3 CSRP1 CST3 CTSB CTSF CTSK CTSL CXCL12 CXCL14 CYB5R3 CYBRD1 CYGB DAB2 DCN DDAH2 DDR2 DENND2B DKK3 DLC1 DPT DPYSL3 DST DSTN DYNLL1 ECE1 ECHDC2 ECM1 EDIL3 EDNRB EFEMP1 EFEMP2 EGR1 EHD2 EID1 ELN EMID1 EMILIN1 EMP1 EMP2 ENG ENHO EPB41L2 EPHX1 EPS8 ERRFI1 ESD ETS2 F2R F3 FAM114A1 FARP1 FBLIM1 FBLN1 FBLN5 FBN1 FCGRT FERMT2 FGF7 FGFR1 FHL1 FHL2 FIBIN FILIP1L FKBP10 FKBP7 FKBP9 FN1 FNDC3B FOS FOSB FOXF1 FOXO3 FSTL1 FTH1 FTL FUCA2 FXYD1 FXYD6 GABARAP GADD45B GAS6 GEM GFRA1 GGT5 GINM1 GJA1 GLT8D2 GLUL GNG11 GPC6 GPX3 GRK5 GRN GSN GSTM3 GULP1 H1-0 HAAO HCFC1R1 HEBP1 HEXB HSBP1 HSD17B2 HSP90B1 HSPA1A HSPB1 HTRA1 HTRA3 ICAM1 ID3 IER2 IER3 IFI27 IFI27L2 IFITM3 IGFBP3 IGFBP4 IGFBP5 IGFBP6 IGFBP7 IL15RA IL1R1 IL6ST ILK IRAG1 ISLR ITGA11 ITGA5 ITGAV ITGB1 ITM2B JUN JUNB KANK2 KDELR1 KLF10 KLF4 KLF9 LAMA2 LAMA4 LAMB1 LAMB2 LAMC1 LAPTM4A LARP6 LEPROT LGALS1 LGALS3 LGALS3BP LHFPL6 LIMCH1 LMCD1 LMNA LOXL1 LOXL2 LPP LRP1 LRRN4CL LSAMP LTBP1 LTBP2 LTBP3 LTBP4 LTBR LUM MAFB MAFF MAP1LC3A MAP3K20 MDK MFAP2 MFAP4 MFGE8 MGLL MGP MGST3 MMP14 MMP19 MMP2 MMP23B MRC2 MSC MT1E MT2A MXRA5 MXRA8 MYADM MYL9 MYLK NBL1 NDN NECTIN2 NEGR1 NENF NEXN NFIA NFIC NFKBIA NID1 NME2 NME4 NNMT NPC2 NR2F1 NR4A1 NSG1 NUCKS1 NUDT4 NUPR1 OAF OAT OLFML3 P4HA2 PALLD PAM PARVA PCDH18 PCOLCE PDGFD PDGFRA PDGFRB PDK4 PDLIM1 PDLIM3 PDLIM4 PDLIM7 PDPN PEA15 PEBP1 PFN2 PGRMC1 PHACTR2 PHLDA1 PHLDB1 PID1 PITX1 PKIG PLAC9 PLAT PLAU PLBD1 PLD3 PLEKHA5 PLOD1 PLOD2 PLPP1 PLPP3 PLTP PLXDC2 PMP22 PODN POSTN PPIB PPIC PPP1R14A PRDX4 PRDX6 PRKG1 PRNP PROCR PROS1 PRR16 PSAP PSD3 PSMB5 PTCH1 PTGDS PTGES PTGS1 PTMS PTN PTTG1IP PXDN QSOX1 RAB13 RAB31 RAB34 RAC1 RARRES2 RBFOX2 RBMS3 RBP1 RBPMS RCN1 RCN3 REXO2 RHOB RHOBTB3 RHOC RNASE4 RND3 RPS6KA2 RRBP1 RTL8A RTL8C RTN4 S100A13 S100A6 SAT1 SCARB2 SCPEP1 SDC2 SELENOM SELENOP SELENOW SEPTIN11 SERPINB6 SERPINE1 SERPINF1 SERPING1 SERPINH1 SERTAD1 SGCB SGCE SH3PXD2B SLC38A2 SLC39A1 SMIM3 SMPDL3A SOCS3 SOD2 SOD3 SOX4 SOX6 SPARC SPARCL1 SPON1 SPON2 SPRY1 SPTBN1 SPTSSA SQSTM1 SRPX SRPX2 SSPN SULF1 SVIL TAGLN TCEAL4 TCEAL9 TCF21 TCF4 TCIM TENT5A TFPI TGFB1I1 TGFBI THBD THBS1 THY1 TIMP1 TIMP2 TIMP3 TM4SF1 TMEM100 TMEM119 TMEM14C TMEM176A TMEM176B TMEM204 TMEM47 TMEM98 TNFAIP2 TNFRSF1A TNS2 TPM1 TPM2 TPM4 TPST1 TRIP6 TRPA1 TSC22D1 TSHZ2 TSPAN3 TSPAN4 TUBA1A TUBB6 TUSC3 TWSG1 UBE2E3 VAMP5 VASN VAT1 VCAN VCL VIM WARS1 WLS WSB1 WWTR1 YBX3 ZBTB20 ZFP36 ZFP36L1

Column: 41467_2022_32627_MOESM6_ESM.xlsx-12_main_cell-types-gene_name_Mast_cells
Caption: PCA, UMAP, and Leiden clustering independently for further analysis. For these analyses, the first **3**  Supplementary Data 3
Genes (477): ABCA1 ABCC4 ABRACL ACER3 ACOT7 ACSL4 ADAM12 ADCYAP1 ADGRE2 ADRB2 AHI1 AHNAK AHR AKAP12 AKAP13 ALAS1 ALDH1A1 ALOX5 ALOX5AP ALS2 ANKRD28 ANXA1 ANXA4 AP1S2 APOC1 APOE AREG ARHGAP18 ARHGAP6 ARHGDIB ARHGEF40 ARHGEF6 ARL5B ARMCX3 ARMH1 ARPC3 ASAH1 ASRGL1 ATP1A4 ATP5MC2 ATP6V0A2 ATP6V1F B4GALT5 BACE2 BATF BCL2A1 BEX4 BHLHE40 BIRC3 BLVRA BMP2K BNIP3L BST2 BTG2 BTK C12orf57 C1orf162 CADPS CALB2 CANX CAPG CATSPER1 CAVIN1 CAVIN2 CCDC88A CCNI CD22 CD33 CD37 CD38 CD44 CD63 CD68 CD69 CD82 CD83 CD84 CD9 CDC42EP3 CDK15 CDKN1A CHN2 CIRBP CKLF CLCN3 CLIC1 CLNK CLU CNIH1 CNRIP1 CNST COL18A1 COXFA4 CPA3 CPEB4 CPM CREB5 CREM CRLF2 CRTAP CSF1 CSF2RB CSRNP1 CST3 CTNNBL1 CTSB CTSG CTTNBP2 CXCL16 DDAH2 DDIT4 DDX3X DDX3Y DHRS9 DLC1 DRAP1 DTNBP1 DUSP1 DUSP10 DUSP6 DYNLT5 EEF1A1 EGR1 EIF3K ELF1 ELL2 ELOVL5 EMP3 ENPP3 EPB41L1 FADS1 FAM110A FAM53C FAU FCER1A FCER1G FDX1 FER FERMT2 FHL3 FLOT1 FOS FOSB FOSL2 FOXP1 FTH1 FTL FXYD5 GABARAP GABPB1 GADD45B GALC GALNT6 GATA1 GATA2 GCSAML GLA GLUL GM2A GMPR GNA15 GNPTAB GNS GPR65 GPX4 GRAP2 H3-3B HAVCR2 HDC HIF1A HLTF HNRNPA2B1 HPGD HPGDS HS3ST1 HS6ST1 HSD17B12 HSP90AB1 HSP90B1 HYI ICAM1 ID2 IDS IER2 IFITM10 IFITM3 IFNGR2 IL18 IL18R1 IL1RAPL1 IL33R IL4R IL5RA IRAK3 ITGAV ITM2B ITM2C JUN JUNB JUND KCNH2 KDM6B KIAA1549 KIF13B KIT KLF6 KLRG1 LACTB LAIR1 LAPTM4A LAPTM5 LAT2 LAX1 LDHB LEO1 LGALS12 LIF LITAF LMNA LMO4 LPCAT2 LRMDA LSM2 LTC4S LYL1 MAML3 MAN2A1 MANBA MAOB MAPK1 MAPK6 MAPRE1 MAPRE3 MAST4 MBOAT7 MCL1 MCTP1 MCTP2 MEIS2 METTL21A MITF MLPH MPP1 MS4A2 MSRA MT-CO1 MT-CO2 MT-CYB MT-ND2 MT-ND4 MT-ND4L MYADM NACA NCF4 NDEL1 NDFIP2 NDST2 NEK1 NFE2L2 NFE2L3 NFKB2 NFKBIA NFKBID NFKBIZ NHSL3 NICOL1 NME2 NPC2 NR4A1 NR4A2 NR4A3 NSMCE1 NTRK1 NUP58 NUP98 OSBPL8 P2RX1 P2RY14 PAG1 PAK1 PALM2AKAP2 PAQR5 PARP4 PARVB PBX1 PDE4A PDE7B PDE8A PEBP1 PGA3 PHF20 PIK3R6 PKIG PLAGL1 PLAT PLAUR PLGRKT PLIN2 PLPP1 PMP22 POLR1F PPP1R10 PPP1R15A PPP1R15B PRDX1 PRDX6 PRKAR1A PRKD3 PRKX PRMT9 PRNP PROCR PSAP PTGS1 PTGS2 PTMA QPCT RAB27B RAB32 RAB34 RAB37 RAB44 RAC2 RACK1 RALB RANBP2 RASGEF1B RASGRP4 RASSF5 RBBP8 RBKS RBM39 REL RELB RENBP REPS1 RGS1 RGS10 RGS13 RGS2 RHBDD2 RHEX RHOBTB3 RHOG RHOH RNASEK RNF130 RPL10 RPL11 RPL12 RPL14 RPL19 RPL22 RPL24 RPL30 RPL32 RPL34 RPL35A RPL36AL RPL39 RPL5 RPL6 RPL7 RPL7A RPL8 RPS13 RPS24 RPS27A RPS4X RPS4Y1 RPS6KA5 RPS7 RPS8 S100A4 S100A6 SAMSN1 SAT1 SCIN SDCBP SDSL SEC11A SEC22C SELENOK SEMA4A SERP1 SERPINB1 SERPINB6 SERTAD1 SGK1 SIGLEC6 SKIL SLC11A2 SLC18A2 SLC24A3 SLC26A2 SLC2A3 SLC43A3 SLC44A1 SLC45A3 SLC4A8 SLCO2B1 SMIM1 SMIM3 SMYD3 SNX29 SNX5 SOCS1 SPECC1 SPI1 SPINT2 SQSTM1 SRGN ST13 ST3GAL3 ST3GAL4 STAP1 STMN1 STX11 STX3 STXBP6 SUMO2 SVOPL SWAP70 SYAP1 SYTL3 TACC1 TAGLN2 TALDO1 TAMALIN TBXAS1 TCEAL4 TDRD3 TENT5A TESPA1 THAP2 TIMP1 TIMP3 TIPARP TMEM154 TMEM176B TMEM220 TMEM233 TMEM255B TMOD3 TNFAIP3 TNFSF10 TNIK TPI1 TPSAB1 TPSB2 TPSD1 TSC22D1 TSC22D2 TSEN54 TSPYL2 TUBA1A TUBA1B TUBB TYROBP UBB USP53 VAPA VAT1 VEGFA VIM VMP1 VWA5A WASHC1 WDFY2 WDR45B WSB1 ZBTB20 ZEB2 ZFAND5 ZFP36 ZNF331 ZNF445
